Paper: PMC5332283
Gene lists read by software from the paper's tables and supplementary files (Rummagene). Names were converted to human gene symbols, whatever the organism studied; row order is not kept.

Column: NIHMS845085-supplement-supp_table2.xlsx-Sheet1-Unnamed_0; NIHMS845085-supplement-supp_table1.xlsx-Sheet1-Unnamed_0
Caption: Expression of cell surface markers remained largely unchanged in Tw2+ cells upon CTX injury (**Supplementary Table 2**)
Genes (7): CD34, CXCR4, ITGB1, NT5E, PECAM1, PTPRC, VCAM1
